Gene lists read by software from the paper's tables and supplementary files (Rummagene). Names were converted to human gene symbols, whatever the organism studied; row order is not kept.

Genes (8): ADORA3, CFAP95, DCAF13, DHTKD1, DTX3L, SLC44A3, ZC3HAV1, ZKSCAN8
Column: 41598_2022_27276_MOESM3_ESM.xlsx-GPL_97_BG_AD_low_white-GPL_97_low
Caption: Table **S2**  Supplementary Information 3

Genes (36): ADGRG1, ALOX5, BST2, CD163, CTSC, CXCL9, DYNLT1, FABP7, IDH1, IFI35, IRF9, ISG15, LAP3, LRRFIP1, LYN, MAFB, MS4A4A, MYOF, NIBAN1, NMI, NRP1, PLAAT4, PLSCR1, PPIB, RB1, RFTN1, SAMSN1, SECTM1, SERPING1, SP110, STAT1, TCIM, TRIM22, VAMP5, VAMP8, WARS1
Column: 41598_2022_27276_MOESM3_ESM.xlsx-GPL_97_BG_AD_low_white-GPL_96_low
Caption: Table **S2**  Supplementary Information 3

Genes (13): C1QC, CALHM6, CHURC1, CMPK2, GBP1, GBP3, IFIT3, IL18BP, LACC1, MS4A6A, NLRC5, PARP9, RSAD2
Column: 41598_2022_27276_MOESM3_ESM.xlsx-GPL_96-97_FC_AD_low_white-GPL_97_FC_low
Caption: Table **S2**  Supplementary Information 3

Genes (29): ALOX5, BTN3A2, BTN3A3, CHI3L2, CXCL9, GBP1, HAMP, HERC6, HLA-DMA, HLA-DPA1, HLA-DRB4, IFI35, IFI44L, IFIT1, IFIT3, ISG15, LAP3, OAS1, PLAAT4, PSMB9, RAB2A, RSAD2, S100A11, SERPINA1, STAB1, STAT1, TRIM22, UCP2, WARS1
Column: 41598_2022_27276_MOESM3_ESM.xlsx-GPL_96-97_FC_AD_low_white-GPL_96_FC_low
Caption: Table **S2**  Supplementary Information 3

Genes (17): ANXA1, BMP2K, C3, C3AR1, DDR2, DLGAP1, DTNA, GABRB3, GBP1, IFIT3, ISG15, ITPR2, NRXN1, PLSCR1, SNAP25, STAT1, TLR7
Column: 41598_2022_Article_27276.nxml--Gene
Caption: between different patients' groups' results among HAD vs. control, only 3 genes, GUSB11 (d-score: **2**)  Common differentially expressed genes between AD and HAND patientsISG15GBP1IFIT3PLSCR1STAT1DLGAP1FCGR1BDTNANRXN1SNAP25ANXA1DDR2GABRB3ITPR2BMP2KC3C3AR1TLR7

Paper: PMC9968324 (part 3 of 3)
